Paper: PMC12514157
Source: Rummagene, which extracts columns of genes from supplementary tables. Genes are given as human symbols even where the study used another organism, and not in the table's order.

Column: 41598_2025_19290_MOESM2_ESM.docx-2-Supplementary_Table_S3_Coagulation-related_genes
Genes (19): A2M, ACOX2, ADAM9, ANG, ANXA1, APOA1, APOC1, APOC2, APOC3, ARF4, BMP1, C1QA, C1R, C1S, C2, C3, C8A, C8B, C8G

Column: 41598_2025_19290_MOESM2_ESM.docx-2-Supplementary_Table_S3_Coagulation-related_genes_1
Genes (19): C9, CAPN2, CAPN5, CASP9, CD9, CFB, CFD, CFH, CFI, CLU, COMP, CPB2, CPN1, CRIP2, CSRP1, CTSB, CTSE, CTSH, CTSK

Column: 41598_2025_19290_MOESM2_ESM.docx-2-Supplementary_Table_S3_Coagulation-related_genes_2
Genes (19): CTSO, CTSV, DCT, DPP4, DUSP14, DUSP6, F10, F11, F12, F13B, F2, F2RL2, F3, F8, F9, FBN1, FGA, FGG, FN1

Column: 41598_2025_19290_MOESM2_ESM.docx-2-Supplementary_Table_S3_Coagulation-related_genes_3
Genes (19): FURIN, FYN, GDA, GNB2, GNG12, GP1BA, GP9, GSN, HMGCS2, HNF4A, HPN, HRG, HTRA1, ISCU, ITGA2, ITGB3, ITIH1, KLF7, KLK8

Column: 41598_2025_19290_MOESM2_ESM.docx-2-Supplementary_Table_S3_Coagulation-related_genes_4
Genes (19): KLKB1, LAMP2, LEFTY2, LGMN, LRP1, LTA4H, MAFF, MASP2, MBL2, MEP1A, MMP1, MMP10, MMP11, MMP14, MMP15, MMP2, MMP3, MMP7, MMP8

Column: 41598_2025_19290_MOESM2_ESM.docx-2-Supplementary_Table_S3_Coagulation-related_genes_5
Genes (19): CPQ, MMP9, MSRB2, MST1, OLR1, P2RY1, PDGFB, PECAM1, PEF1, PF4, PLAT, PLAU, PLEK, PLG, PREP, PROC, PROS1, PROZ, PRSS23

Column: 41598_2025_19290_MOESM2_ESM.docx-2-Supplementary_Table_S3_Coagulation-related_genes_6
Genes (19): RABIF, RAC1, RAPGEF3, RGN, S100A1, S100A13, SERPINA1, SERPINB2, SERPINC1, SERPINE1, SERPING1, SH2B2, SIRT2, SPARC, TF, TFPI2, THBD, THBS1, TIMP1

Column: 41598_2025_19290_MOESM2_ESM.docx-2-Supplementary_Table_S3_Coagulation-related_genes_7
Genes (10): SERPINA1, SERPINB2, SERPINC1, SERPINE1, SERPING1, TIMP3, TMPRSS6, USP11, VWF, WDR1

Column: 41598_2025_19290_MOESM2_ESM.docx-3-Supplementary_Table_S4_Genes_of_the_ANN_diagnostic_model
Genes (11): ANXA1, CFD, COMP, CSRP1, F12, F8, GSN, MMP11, RABIF, TF, TIMP3
